Gene lists read by software from the paper's tables and supplementary files (Rummagene). Names were converted to human gene symbols, whatever the organism studied; row order is not kept.

Genes (15): TRIP12, IDS, CTRL, KRT15, EIF2S1, MRPL19, NAPG, SLC14A2, ANXA5, FXN, ELANE, MSMO1, KRT13, DDX5, SERPINA1
Column: cin-03-93.nxml--Gene_Symbol
Caption: have been associated with neoplasia in general and five specifically with lung cancer (see **Table 4**)  Density of References for Molecular Species (Gene or Gene Product) in Rules. To be considered a positive finding (+), a reference linking the gene specified in the row with either lung cancer (column 2) or with cancer in general (column 3) must have been identified in a PubMed search. Otherwise, there is no known correlation (–)ELA2SERPINA1MRPL19EIF2S1KRT15TRIP12NAPGFRDACTRLIDSANXA5PLAB*(GDF15)H3FD*(HIST1H3E)DDX5AKAP13SLC14A2KIAA01618* (POM121)SC4MOLKRT1319

Genes (16): DDX5, KRT15, NAPG, AKAP13, IDS, MRPL19, CTRL, ELANE, FXN, SLC14A2, SERPINA1, EIF2S1, KRT13, TRIP12, MSMO1, ANXA5
Column: cin-03-93.nxml--Gene_Name

Paper: PMC2312096
